Paper: PMC7870822 (part 4 of 12)
Source: Rummagene, which extracts columns of genes from supplementary tables. Genes are given as human symbols even where the study used another organism, and not in the table's order.

Column: 41467_2021_21146_MOESM12_ESM.xlsx-Supplemental_Data_File_10-Unnamed_187
Caption: according to analyses using the hypergeometric test (Supplementary Fig. 4a and Supplementary Data Files 8–**10**)  Supplementary Data 10
Genes (27): ACP1, AGTR1, ALOX5, ANG, CDK4, CXCR1, CYP11B2, CYP1A1, DGUOK, H2AC15, HNF1A, HSD11B1, IL12A, MED14, MICA, NFKBIA, NHEJ1, NPPA, RUNX3, SDHD, SELE, SLC6A4, SLC9A3, STX4, TARDBP, TLR3, XPC

Column: 41467_2021_21146_MOESM12_ESM.xlsx-Supplemental_Data_File_10-Unnamed_188
Caption: according to analyses using the hypergeometric test (Supplementary Fig. 4a and Supplementary Data Files 8–**10**)  Supplementary Data 10
Genes (26): ALDH2, APOC2, BDNF, BMPR1B, CCL17, CCR2, DNA2, EDN1, ESPL1, FBXW7, FGFR3, GNB3, GPX1, H1-5, HNF1A, IRAK1, MMP16, NFKB2, NFKBIL1, RAD1, SELE, SLC29A1, SLCO1B1, SMS, TH, ZNF622

Column: 41467_2021_21146_MOESM12_ESM.xlsx-Supplemental_Data_File_10-Unnamed_189
Caption: according to analyses using the hypergeometric test (Supplementary Fig. 4a and Supplementary Data Files 8–**10**)  Supplementary Data 10
Genes (27): AGTR1, APOBEC3G, ASXL1, ATP1A2, CES1, GH1, HNF1B, IRF3, JPH2, LMNA, MED12, MYD88, NFKB2, NLRP3, NOTCH4, PLA2R1, PMS1, PPIL1, PROCR, ROMO1, SERPINA3, SLC7A9, SMARCA4, TLR2, TNFRSF1B, TNFSF13B, TRAF1

Column: 41467_2021_21146_MOESM12_ESM.xlsx-Supplemental_Data_File_10-Unnamed_190
Caption: according to analyses using the hypergeometric test (Supplementary Fig. 4a and Supplementary Data Files 8–**10**)  Supplementary Data 10
Genes (26): ADH1B, BCL2L11, BFAR, CASP8AP2, CLOCK, DNER, EDNRA, GNAS, HYAL1, ITGA1, LCAT, NLRP3, NMBR, PDXK, PLAT, POLH, PPARG, PSMB9, PTGIR, SCN10A, SLCO1B1, TBX21, TCF7L2, TGFBR2, TNIP1, TYMP

Column: 41467_2021_21146_MOESM12_ESM.xlsx-Supplemental_Data_File_10-Unnamed_191
Caption: according to analyses using the hypergeometric test (Supplementary Fig. 4a and Supplementary Data Files 8–**10**)  Supplementary Data 10
Genes (27): ABO, ADCY1, ADH5, AQP4, CASR, CD86, CDKN2B, CLEC16A, EGLN3, FBXW7, FOXO1, HBA1, HMOX1, IL12B, IRAK1, KIT, KRAS, LHX4, LPIN1, NQO1, POLR2B, PPARG, RP1, SH2B3, SOX6, TLR8, TNFRSF11B

Column: 41467_2021_21146_MOESM12_ESM.xlsx-Supplemental_Data_File_10-Unnamed_192
Caption: according to analyses using the hypergeometric test (Supplementary Fig. 4a and Supplementary Data Files 8–**10**)  Supplementary Data 10
Genes (26): ADD3, APEX1, BCL6, CDKN2A, CSF2, DBP, FANCM, FBXW7, FUT2, GATM, GLG1, IL12B, IL2RA, INS, IVD, KCND2, KCNMB1, LTA, MMP1, MYOZ2, PDE4D, PIK3CB, PROK2, RBP4, RUNX1, SLC11A1

Column: 41467_2021_21146_MOESM12_ESM.xlsx-Supplemental_Data_File_10-Unnamed_193
Caption: according to analyses using the hypergeometric test (Supplementary Fig. 4a and Supplementary Data Files 8–**10**)  Supplementary Data 10
Genes (26): AGGF1, APOH, COMT, ECE1, EIF2S1, FABP2, FGFR1, GJB1, HLA-DRB3, ICAM1, IGF2BP2, IL13, IL1RN, IL5, KIR2DL2, KL, KLK2, KLRC2, POFUT4, PRTN3, PTPN2, PTPN22, RHOA, SLC11A1, SMN1, TERF2

Column: 41467_2021_21146_MOESM12_ESM.xlsx-Supplemental_Data_File_10-Unnamed_194
Caption: according to analyses using the hypergeometric test (Supplementary Fig. 4a and Supplementary Data Files 8–**10**)  Supplementary Data 10
Genes (26): AGTR2, AR, ARG2, ATXN2, BRAF, CYP2E1, DISC1, DRD2, FOXP3, IDS, IFNGR2, IL10, KDM4B, KIR2DL3, LTBR, MMP2, MMP7, MYH9, POLL, SH2B3, SPP1, STX2, TFR2, TJP1, VHL, ZNF652

Column: 41467_2021_21146_MOESM12_ESM.xlsx-Supplemental_Data_File_10-Unnamed_195
Caption: according to analyses using the hypergeometric test (Supplementary Fig. 4a and Supplementary Data Files 8–**10**)  Supplementary Data 10
Genes (26): ABCG2, BRAF, CASP8, CD46, CYP2C19, EDN1, ESR2, FAS, FLT1, FTO, HNRNPA2B1, IL12B, IL27, LDLR, MICA, MMP7, MPO, MSH6, NCF2, NOS1, NPHP1, RAMP2, SDHB, TFB2M, TNF, WRN

Column: 41467_2021_21146_MOESM12_ESM.xlsx-Supplemental_Data_File_10-Unnamed_196
Caption: according to analyses using the hypergeometric test (Supplementary Fig. 4a and Supplementary Data Files 8–**10**)  Supplementary Data 10
Genes (26): ABHD12, BRCA1, ECE1, GLCCI1, HTR6, IFNG, IL1B, IL21R, JAK3, MED13L, MTHFD1, P2RX7, P2RY2, POLG, PRTN3, PTGER3, PTPN11, PTPN22, PTPRC, RECQL4, RRM2B, SIRT1, SLC20A1, SPP1, XRCC3, XRCC5

Column: 41467_2021_21146_MOESM12_ESM.xlsx-Supplemental_Data_File_10-Unnamed_197
Caption: according to analyses using the hypergeometric test (Supplementary Fig. 4a and Supplementary Data Files 8–**10**)  Supplementary Data 10
Genes (26): AGER, AKR1C3, ALDH2, ATG5, CD200, CYP3A5, EPHX1, F5, GJA8, HBB, IGF2, IL1RN, IL23A, LDLR, LRRC32, MBL2, MSH5, MTHFD1, NEIL1, NOVA2, NOX4, PARN, RASSF4, RYR3, SLC4A1, TLR10

Column: 41467_2021_21146_MOESM12_ESM.xlsx-Supplemental_Data_File_10-Unnamed_198
Caption: according to analyses using the hypergeometric test (Supplementary Fig. 4a and Supplementary Data Files 8–**10**)  Supplementary Data 10
Genes (26): ATP2B3, BAX, CAPN3, CAT, CD40LG, DEFB1, EDNRB, FOXRED2, GALT, GC, GLO1, HSP90AA1, ICOS, IL15, IL21, MFGE8, MMP9, MSH3, MYC, MYO9B, NFE2L2, NOS2, NPY1R, PRR5L, SELL, SRPX2

Column: 41467_2021_21146_MOESM12_ESM.xlsx-Supplemental_Data_File_10-Unnamed_199
Caption: according to analyses using the hypergeometric test (Supplementary Fig. 4a and Supplementary Data Files 8–**10**)  Supplementary Data 10
Genes (26): ADAM33, APP, ATP2B4, CCND1, CD200, CYP3A5, GLO1, GP1BA, GPX1, IKZF1, KCNN2, MDM2, MPL, MTR, MUC1, MUTYH, MYBBP1A, NBN, NFIX, NOS2, NPAS2, NPY2R, NR3C1, PROP1, STAT3, THBS1

Column: 41467_2021_21146_MOESM12_ESM.xlsx-Supplemental_Data_File_10-Unnamed_200
Caption: according to analyses using the hypergeometric test (Supplementary Fig. 4a and Supplementary Data Files 8–**10**)  Supplementary Data 10
Genes (26): C5, CDKAL1, CDKN1C, COL9A1, CRP, CYP1A2, FCGR2B, GSS, INSIG2, MSMB, MT-ND6, MTRR, MUC2, NAALADL2, NAT2, NKX3-1, NONO, NOTCH1, NPPA, NR3C2, ODF1, RAG1, TIMD4, TMT1A, TRPV2, VHL

Column: 41467_2021_21146_MOESM12_ESM.xlsx-Supplemental_Data_File_10-Unnamed_201
Caption: according to analyses using the hypergeometric test (Supplementary Fig. 4a and Supplementary Data Files 8–**10**)  Supplementary Data 10
Genes (26): AGTR2, C3, CD80, COL4A5, COX8A, CYP11B2, GDAP1, HEPACAM, IL12A, IL22RA2, ITPR2, LRRC32, LYAR, MASP2, MT-ND5, MUC5AC, MYH9, NAT1, NRAS, NTRK1, PARD3, PSRC1, RFC1, SERPINE1, SNCA, WT1

Column: 41467_2021_21146_MOESM12_ESM.xlsx-Supplemental_Data_File_10-Unnamed_202
Caption: according to analyses using the hypergeometric test (Supplementary Fig. 4a and Supplementary Data Files 8–**10**)  Supplementary Data 10
Genes (26): ANTXR2, APOBEC3A, ATP1A1, BRAP, CFTR, CR1, ENC1, FTO, GIMAP2, IDH2, IL15, KCNB1, MED24, MMP12, MSMB, MTR, NEGR1, PROKR2, PTPN11, SMAD7, STK26, TLR10, TNFRSF1A, UGT1A10, WNT4, ZFYVE26

Column: 41467_2021_21146_MOESM12_ESM.xlsx-Supplemental_Data_File_10-Unnamed_203
Caption: according to analyses using the hypergeometric test (Supplementary Fig. 4a and Supplementary Data Files 8–**10**)  Supplementary Data 10
Genes (26): ABCB1, ABCC1, ABCC5, APOD, BAP1, CASP7, CASP9, CD80, CYP2E1, EPO, ESR2, GCK, GCKR, GSTO1, IL1RN, IL37, INSR, IRF8, MMP1, MMS19, NOS2, PRNP, PROX1, SDHAF2, TMEM38B, XRCC3

Column: 41467_2021_21146_MOESM12_ESM.xlsx-Supplemental_Data_File_10-Unnamed_204
Caption: according to analyses using the hypergeometric test (Supplementary Fig. 4a and Supplementary Data Files 8–**10**)  Supplementary Data 10
Genes (25): ACADM, ADRB3, AMH, ARG1, BIRC5, CASP10, CAT, CDX2, FADS2, GHRL, HLA-DMA, IFNG, IL6R, MAP3K1, MBL2, MICA, MICB, MSH4, MYOZ1, NR3C1, NRG1, RPL21, SCFD2, TLR5, TSHR

Column: 41467_2021_21146_MOESM12_ESM.xlsx-Supplemental_Data_File_10-Unnamed_205
Caption: according to analyses using the hypergeometric test (Supplementary Fig. 4a and Supplementary Data Files 8–**10**)  Supplementary Data 10
Genes (26): ATG5, BCL2, CASP3, CFH, DLL1, ELF3, FCN2, HAMP, HBB, HSD3B1, LEP, LILRA3, MGMT, MIF, MMP3, NPRL2, PDE4D, PSMA6, PSMB9, PTK2, PTK2B, RBMS2, SCN1A, SF3B1, SLC19A1, SMN2

Column: 41467_2021_21146_MOESM12_ESM.xlsx-Supplemental_Data_File_10-Unnamed_206
Caption: according to analyses using the hypergeometric test (Supplementary Fig. 4a and Supplementary Data Files 8–**10**)  Supplementary Data 10
Genes (26): AIRE, AKT1, APOA4, BMPR2, CD38, CD40LG, CXCL9, DHX40, DICER1, FGF9, GCKR, GLIS3, HIF1A, IL33R, KCTD15, KLF6, KRAS, KRIT1, LDLR, MBL2, NEBL, PROC, SERPINB3, SOD2, TBR1, TNNC2

Column: 41467_2021_21146_MOESM12_ESM.xlsx-Supplemental_Data_File_10-Unnamed_207
Caption: according to analyses using the hypergeometric test (Supplementary Fig. 4a and Supplementary Data Files 8–**10**)  Supplementary Data 10
Genes (25): APOC1, C4A, CCL2, CCL5, CCR6, CHRNA3, COMT, CYFIP2, CYP11A1, ESR1, F2, FXN, GCKR, HLA-B, HSPA1B, ITGA3, LILRA3, MMP8, NINJ2, RPS3, SDC2, SETBP1, SPRY2, TCN2, UGT2B7

Column: 41467_2021_21146_MOESM12_ESM.xlsx-Supplemental_Data_File_10-Unnamed_208
Caption: according to analyses using the hypergeometric test (Supplementary Fig. 4a and Supplementary Data Files 8–**10**)  Supplementary Data 10
Genes (26): ABO, APOA2, C4A, C9orf72, CAT, CD247, CD4, CREBBP, DECR1, FCGR3A, GATA5, GPX1, GSTM3, HLA-DRB3, HPSE, ICOS, IGF1R, KLF12, LYPLAL1, MMP7, NET1, POLR2L, PRKAA1, PTGES3, UBE2L3, XRCC5

Column: 41467_2021_21146_MOESM12_ESM.xlsx-Supplemental_Data_File_10-Unnamed_209
Caption: according to analyses using the hypergeometric test (Supplementary Fig. 4a and Supplementary Data Files 8–**10**)  Supplementary Data 10
Genes (26): BACE1, CD36, CD40LG, CDK19, CFH, CHIT1, CPEB2, DEFA1, DMC1, HDC, HLA-DPA1, IFNG, IL12RB1, IL19, IL4R, ITGA5, KRT71, LMNA, MTHFD1, PTH, RGS1, SERPINA1, SERPINA3, SPINK1, TIMM10, UTRN

Column: 41467_2021_21146_MOESM12_ESM.xlsx-Supplemental_Data_File_10-Unnamed_210
Caption: according to analyses using the hypergeometric test (Supplementary Fig. 4a and Supplementary Data Files 8–**10**)  Supplementary Data 10
Genes (26): BARD1, CAT, CD14, COX8A, CRB1, E2F2, FASLG, FHL1, FYN, GATAD2B, HAVCR1, HMGA2, IL6R, ITGA2B, LEPR, MMP13, NFKBIA, NIF3L1, NLRP3, NOS3, PARP3, PMS2, PPARGC1A, STAG2, TNFRSF11A, TSC1

Column: 41467_2021_21146_MOESM12_ESM.xlsx-Supplemental_Data_File_10-Unnamed_211
Caption: according to analyses using the hypergeometric test (Supplementary Fig. 4a and Supplementary Data Files 8–**10**)  Supplementary Data 10
Genes (26): ARID1B, ARL11, CD81, CETP, CHUK, CSK, FGFR3, FOXO3, HDAC6, IGFBP3, IL13, IRF3, JAK2, KLF1, LYST, MMP2, MYO9B, NOS1, PAFAH1B1, PIK3CG, PNKD, POR, RNASEL, RUNX1, SLC30A8, TYMS

Column: 41467_2021_21146_MOESM12_ESM.xlsx-Supplemental_Data_File_10-Unnamed_212
Caption: according to analyses using the hypergeometric test (Supplementary Fig. 4a and Supplementary Data Files 8–**10**)  Supplementary Data 10
Genes (25): AP3S2, BMPR2, CD40, CDA, CDKN1A, CYP1A2, EXT2, FADS2, FANCF, GP6, GPX1, HSF1, IL5RA, IL9R, IRF5, LSP1, MPO, NEIL1, OLR1, PRNP, RTEL1, RUNX3, SLC22A4, TBX3, TRPV6

Column: 41467_2021_21146_MOESM12_ESM.xlsx-Supplemental_Data_File_10-Unnamed_213
Caption: according to analyses using the hypergeometric test (Supplementary Fig. 4a and Supplementary Data Files 8–**10**)  Supplementary Data 10
Genes (26): ABCC8, BRIP1, C4B, CAMK2D, CAT, CXCR1, CYBA, FBXO32, GTF2H1, HRG, IL15, LONP1, MPST, MUC1, NAT2, NDUFB6, NOD1, NOS1, PON1, PTGS2, SAA1, SV2A, TGFBR1, TNFRSF11B, TRPC3, UGT1A9

Column: 41467_2021_21146_MOESM12_ESM.xlsx-Supplemental_Data_File_10-Unnamed_214
Caption: according to analyses using the hypergeometric test (Supplementary Fig. 4a and Supplementary Data Files 8–**10**)  Supplementary Data 10
Genes (26): AGTR2, BRAF, COMP, DGKB, GNMT, HHIP, HSPA1A, IDH1, IFNAR1, IL12RB2, IL33R, JAK2, KCNQ1, KIF26B, NAT2, NPC1, PNPLA3, POLM, PRNP, RFC1, SETX, SP1, TLR9, TLX3, TWF1, UGT1A7

Column: 41467_2021_21146_MOESM12_ESM.xlsx-Supplemental_Data_File_10-Unnamed_215
Caption: according to analyses using the hypergeometric test (Supplementary Fig. 4a and Supplementary Data Files 8–**10**)  Supplementary Data 10
Genes (26): AIRE, ALG13, ANGPTL3, APOC1, BEST1, BTG1, COL1A1, CYP2C19, DDX5, DYNC2I1, ENPP1, EPX, F2, FADS1, GC, HFE, HNF1A, HP, IFNGR1, IL13RA2, MAP2K7, MED15, SLC6A4, TNC, TRAF6, UCP1

Column: 41467_2021_21146_MOESM12_ESM.xlsx-Supplemental_Data_File_10-Unnamed_216
Caption: according to analyses using the hypergeometric test (Supplementary Fig. 4a and Supplementary Data Files 8–**10**)  Supplementary Data 10
Genes (26): AFP, AKAP12, ATR, BARD1, BCL2, C2, CNR1, CRP, CUL4B, CXCL12, ELN, HSPA1L, HSPB1, IDH1, IGF1R, IL10RA, IL17A, NR4A3, PPARGC1B, PTGS2, TGM1, THBS4, TLR10, TRPV3, USF1, WRN

Column: 41467_2021_21146_MOESM12_ESM.xlsx-Supplemental_Data_File_10-Unnamed_217
Caption: according to analyses using the hypergeometric test (Supplementary Fig. 4a and Supplementary Data Files 8–**10**)  Supplementary Data 10
Genes (26): AGER, APOC1, AR, C1QC, CHGA, CYP1A2, EPHB1, HAMP, HAVCR2, HLA-DPB1, HMOX1, HSPA1A, IDH2, INS, IRF5, KDR, OAS3, PROC, RBM47, RPS20, SEMA6A, SUCLG1, THBS2, TLR10, TSC1, WT1

Column: 41467_2021_21146_MOESM12_ESM.xlsx-Supplemental_Data_File_10-Unnamed_218
Caption: according to analyses using the hypergeometric test (Supplementary Fig. 4a and Supplementary Data Files 8–**10**)  Supplementary Data 10
Genes (24): CACNA1I, CFB, CTLA4, CYP11A1, CYP1A1, CYP2C9, EDN1, FAS, FGF4, HLA-DQA1, IL12RB2, IL1R2, KDM5B, KIR2DL2, LSAMP, MMP2, MTAP, NBN, PPP3CA, ROCK1, TIMP2, WRAP53, XPA, ZIC2

Column: 41467_2021_21146_MOESM12_ESM.xlsx-Supplemental_Data_File_10-Unnamed_219
Caption: according to analyses using the hypergeometric test (Supplementary Fig. 4a and Supplementary Data Files 8–**10**)  Supplementary Data 10
Genes (26): ABO, ADRA1B, CBX8, CCL2, CCL4, CX3CR1, EGR1, GAD2, HMGA2, HMGCR, HTR4, IL1B, IRAK4, LCAT, MATN3, MDM4, NHP2, NOS1, NPSR1, NQO1, OLIG3, RAD52, SOD2, SULT1A2, TNFRSF1A, USP7

Column: 41467_2021_21146_MOESM12_ESM.xlsx-Supplemental_Data_File_10-Unnamed_220
Caption: according to analyses using the hypergeometric test (Supplementary Fig. 4a and Supplementary Data Files 8–**10**)  Supplementary Data 10
Genes (26): ABCA1, APAF1, APC, C1QB, CALCR, CD274, CRY2, CYBA, FHOD3, GLUD1, HLX, ICAM1, MBNL1, MMP3, MYL2, NPY5R, NTRK1, OGDH, OGG1, PLEKHA7, RPS19, RRM2B, SGK2, TLR10, TNFRSF1B, UBASH3A

Column: 41467_2021_21146_MOESM12_ESM.xlsx-Supplemental_Data_File_10-Unnamed_221
Caption: according to analyses using the hypergeometric test (Supplementary Fig. 4a and Supplementary Data Files 8–**10**)  Supplementary Data 10
Genes (25): ABO, ADCY2, APTX, ATIC, ATM, BAP1, CHI3L1, CNTN5, CX3CL1, CYB5A, FCGR2A, FURIN, GNAS, HLA-DPB1, HMGA2, IGF1R, IL23R, IRAK4, KDM5C, MLXIPL, MPZ, SMAD4, TGFB2, TNFSF11, VKORC1

Column: 41467_2021_21146_MOESM12_ESM.xlsx-Supplemental_Data_File_10-Unnamed_222
Caption: according to analyses using the hypergeometric test (Supplementary Fig. 4a and Supplementary Data Files 8–**10**)  Supplementary Data 10
Genes (26): ACP1, ALDH2, CASR, CBLB, CDKN2A, CTCF, CYP2A6, DRD4, DUSP1, HLA-DRB3, HOXA1, IARS1, IL38, KCTD7, KIF3A, MIF, MYH4, NCAN, PLA2G7, PTPN1, PTPN11, SLC22A1, TLR8, TMCC1, TP73, TYMS

Column: 41467_2021_21146_MOESM12_ESM.xlsx-Supplemental_Data_File_10-Unnamed_223
Caption: according to analyses using the hypergeometric test (Supplementary Fig. 4a and Supplementary Data Files 8–**10**)  Supplementary Data 10
Genes (26): ABL1, APOA5, APOL1, CAMTA2, CAT, CCL11, CCL21, CD36, CHRM1, CLCN1, CRADD, CRP, HDAC3, HLA-E, IDE, IL21, IRAK1, ITGB3, KRT1, MCOLN1, NBN, PTEN, SELL, TERT, THSD4, ZSWIM7

Column: 41467_2021_21146_MOESM12_ESM.xlsx-Supplemental_Data_File_10-Unnamed_224
Caption: according to analyses using the hypergeometric test (Supplementary Fig. 4a and Supplementary Data Files 8–**10**)  Supplementary Data 10
Genes (26): ADD1, ADRB1, AREG, CLCN7, CRHR2, DPH2, FADS2, GATA3, HSPA1B, HTR2A, IFNA5, IL27, INHA, MED13L, MED17, MED24, NFKB2, PER2, PLCE1, PRKAG2, PTTG1, SERPINE1, SHMT1, TF, TMEM161A, ZNF77

Column: 41467_2021_21146_MOESM12_ESM.xlsx-Supplemental_Data_File_10-Unnamed_225
Caption: according to analyses using the hypergeometric test (Supplementary Fig. 4a and Supplementary Data Files 8–**10**)  Supplementary Data 10
Genes (26): ANKRD2, ARAP1, C3, CFB, COMT, CRHR1, DHCR7, EIF4G1, ESR1, FGB, FGFR1, GEMIN4, HRAS, HRH1, HSPA1B, KIT, NFKBIA, NOD2, PNPO, RYR3, SERPINA1, TLR2, TNFSF13B, TXNRD2, WDR36, XRCC2

Column: 41467_2021_21146_MOESM12_ESM.xlsx-Supplemental_Data_File_10-Unnamed_226
Caption: according to analyses using the hypergeometric test (Supplementary Fig. 4a and Supplementary Data Files 8–**10**)  Supplementary Data 10
Genes (26): ABCA7, ADAM33, ADCYAP1R1, ALPL, CACNA1D, CASP8, CLEC16A, CYBA, CYSLTR1, DAP, EPHB2, EZH2, GDF15, HCN1, HSPA1L, IL10RA, ITGA11, ITPA, MTM1, NPC1, P2RY12, PLAU, PNKP, PTGS2, TBX21, XRCC4

Column: 41467_2021_21146_MOESM12_ESM.xlsx-Supplemental_Data_File_10-Unnamed_227
Caption: according to analyses using the hypergeometric test (Supplementary Fig. 4a and Supplementary Data Files 8–**10**)  Supplementary Data 10
Genes (25): AMPD1, ANG, APP, ATP2A3, CYP1A2, DPYD, EWSR1, GSTO2, HLA-DPA1, HP, IL17A, IL18RAP, LIG1, MSH3, NFE2L2, PDCD10, PLA2G7, POMC, REST, RGS2, RIGI, SLC22A4, SLC9A6, SOD3, STAT3

Column: 41467_2021_21146_MOESM12_ESM.xlsx-Supplemental_Data_File_10-Unnamed_228
Caption: according to analyses using the hypergeometric test (Supplementary Fig. 4a and Supplementary Data Files 8–**10**)  Supplementary Data 10
Genes (26): ABHD5, CRY1, CYBA, CYP24A1, DAPK3, DENND1B, FABP4, FANCB, FGB, GABRA3, GAS6, HHEX, HLA-DRB5, HLA-E, IL5, IMPACT, IRF8, KCNJ11, LIG4, NAT2, PPP1R1C, RYR1, SAA1, SDHD, SRP72, TRAF1

Column: 41467_2021_21146_MOESM12_ESM.xlsx-Supplemental_Data_File_10-Unnamed_229
Caption: according to analyses using the hypergeometric test (Supplementary Fig. 4a and Supplementary Data Files 8–**10**)  Supplementary Data 10
Genes (25): ABCB1, APOC2, BRAF, CARD8, CCR5, CD244, CYP1A2, CYP2B6, DLC1, EBF1, ENPP1, FKBPL, GHSR, GSTM3, GUCY1B1, HLA-DMB, IDO1, IL20, IL23R, KDR, KIT, PPARG, SHOX, SLC6A3, XRCC1

Column: 41467_2021_21146_MOESM12_ESM.xlsx-Supplemental_Data_File_10-Unnamed_230
Caption: according to analyses using the hypergeometric test (Supplementary Fig. 4a and Supplementary Data Files 8–**10**)  Supplementary Data 10
Genes (24): AKT1, BMPR2, CASR, CD274, CYP17A1, CYP2C19, ENPP1, GGH, HLA-DPA1, IL2RB, INSR, KIR2DL2, LEPR, NBAS, PARP1, PPARG, PRKCH, SLC30A8, SMPD3, THBS2, TIMP1, TIMP2, TNFRSF13C, XAF1

Column: 41467_2021_21146_MOESM12_ESM.xlsx-Supplemental_Data_File_10-Unnamed_231
Caption: according to analyses using the hypergeometric test (Supplementary Fig. 4a and Supplementary Data Files 8–**10**)  Supplementary Data 10
Genes (25): C4B, CD209, CYP24A1, CYP2E1, EBF1, EGF, ELOVL4, ESR1, EXO1, FANCL, IL2RA, IRS1, KIR2DS4, MC5R, MDM2, MVK, NFKBIA, PARP1, PPARD, PTPRF, SHBG, TBX21, TIMP2, TLCD2, WNT3A

Column: 41467_2021_21146_MOESM12_ESM.xlsx-Supplemental_Data_File_10-Unnamed_232
Caption: according to analyses using the hypergeometric test (Supplementary Fig. 4a and Supplementary Data Files 8–**10**)  Supplementary Data 10
Genes (25): ABCD1, CD38, CD40, CFTR, CISH, CYP27A1, DPP4, EPHA1, ESR1, FGFR2, HLA-DOB, HPS1, IL23R, IRF1, ITFG1, OSGEP, PAX6, PNMT, POLR3E, SLC6A4, TCF7L2, TNFSF13, TREX1, TTN, XRCC6

Column: 41467_2021_21146_MOESM12_ESM.xlsx-Supplemental_Data_File_10-Unnamed_233
Caption: according to analyses using the hypergeometric test (Supplementary Fig. 4a and Supplementary Data Files 8–**10**)  Supplementary Data 10
Genes (25): ADIPOQ, ATXN2, CASP9, CCR3, CD40LG, COL4A1, CYP2C9, DCK, DHCR7, DSP, ESR2, GSTM3, IL18RAP, IRF5, MT-ND3, NAT1, PCDH7, POLN, PYHIN1, RGS6, RUNX1, SUCLG1, TEK, TERT, TSEN15

Column: 41467_2021_21146_MOESM12_ESM.xlsx-Supplemental_Data_File_10-Unnamed_234
Caption: according to analyses using the hypergeometric test (Supplementary Fig. 4a and Supplementary Data Files 8–**10**)  Supplementary Data 10
Genes (24): ADIPOQ, ARHGEF10, CCL11, CD1A, CLU, CXCR1, CYBA, EDNRA, FGF3, GNB3, IL10RA, IL21, KIR2DS1, MEFV, MMP3, MT-ND1, NQO1, PARP1, PRPF31, RAD50, SOCS7, TGFBR1, THBS1, UBE3B

Column: 41467_2021_21146_MOESM12_ESM.xlsx-Supplemental_Data_File_10-Unnamed_235
Caption: according to analyses using the hypergeometric test (Supplementary Fig. 4a and Supplementary Data Files 8–**10**)  Supplementary Data 10
Genes (24): CARD8, CRH, CRP, CYBA, CYP2E1, DHFR, GHRL, HIF1A, HLA-DQB1, ITGA1, KLRC3, LYPLAL1, MAOA, MAP2K1, MAPK9, MEP1A, OCA2, PHF10, PROS1, SLA, SLC12A1, SLC22A4, SOS2, TIMP1

Column: 41467_2021_21146_MOESM12_ESM.xlsx-Supplemental_Data_File_10-Unnamed_236
Caption: according to analyses using the hypergeometric test (Supplementary Fig. 4a and Supplementary Data Files 8–**10**)  Supplementary Data 10
Genes (25): ADORA2A, CACNA1C, CBS, CCND1, CDH13, FUT2, HRAS, IFNAR2, IL23R, LCAT, MAPK1, MAPK8, MPO, MYL3, MYOT, NF1, NLRP1, PRDM1, PTGDR, SFTPD, SMAD7, TCN1, TLR5, TM6SF1, TRPC6

Column: 41467_2021_21146_MOESM12_ESM.xlsx-Supplemental_Data_File_10-Unnamed_237
Caption: according to analyses using the hypergeometric test (Supplementary Fig. 4a and Supplementary Data Files 8–**10**)  Supplementary Data 10
Genes (25): AQP4, B4GALT1, BHLHE40, CD40, CYP2B6, FGA, GJB2, HTR2A, IDH1, IL12A, IL7, IL7R, KIT, LMNA, MGP, NPHS2, NPY, PDCD1, PTGER1, SLC19A1, TFPI, TLR5, TNFRSF11B, UCP2, WRN

Column: 41467_2021_21146_MOESM12_ESM.xlsx-Supplemental_Data_File_10-Unnamed_238
Caption: according to analyses using the hypergeometric test (Supplementary Fig. 4a and Supplementary Data Files 8–**10**)  Supplementary Data 10
Genes (25): CDA, CFHR1, COTL1, DHCR7, DUOX2, ERAP1, GCLC, GPX4, HLA-C, IGFBP1, IL15, IL6ST, LEPR, LILRA3, LPIN2, MSH5, NPPC, PRB1, PTGER2, PXK, SMAD3, TARDBP, TIMP2, TRH, VEGFB

Column: 41467_2021_21146_MOESM12_ESM.xlsx-Supplemental_Data_File_10-Unnamed_239
Caption: according to analyses using the hypergeometric test (Supplementary Fig. 4a and Supplementary Data Files 8–**10**)  Supplementary Data 10
Genes (25): AICDA, ANXA5, CD33, CDKN1A, COL1A2, DRD2, DUOX1, EPHA3, GPX1, HAVCR2, JAZF1, MBP, MTRR, NFE2L2, NFKBIE, NR3C1, OGG1, PDGFD, PTGS1, PYCARD, SHB, STAB2, SUMO4, THBD, ZFHX3

Column: 41467_2021_21146_MOESM12_ESM.xlsx-Supplemental_Data_File_10-Unnamed_240
Caption: according to analyses using the hypergeometric test (Supplementary Fig. 4a and Supplementary Data Files 8–**10**)  Supplementary Data 10
Genes (25): CASP1, CDKN2B, CYP2C19, EDEM2, EHF, ERBB3, HAPSTR1, HGF, IGF1, IL1R1, KIR2DS2, MICB, NEO1, NPHP1, NPPA, NR3C1, P2RX7, PGF, PROC, PTGER4, RARB, RFC1, SLC3A1, SUMO4, TGFBR2

Column: 41467_2021_21146_MOESM12_ESM.xlsx-Supplemental_Data_File_10-Unnamed_241
Caption: according to analyses using the hypergeometric test (Supplementary Fig. 4a and Supplementary Data Files 8–**10**)  Supplementary Data 10
Genes (25): BRCA2, C1QA, C4A, CDK8, CHRNA5, CYP2E1, FCGR2A, FKBP5, FOXP3, GCK, GPR37L1, GSTM3, GTF3A, HMOX1, MEN1, MMP26, MUC2, NFKBIE, PF4, PIK3CA, PMP22, SFTPA2, TBX3, TFAM, ZEB1

Column: 41467_2021_21146_MOESM12_ESM.xlsx-Supplemental_Data_File_10-Unnamed_242
Caption: according to analyses using the hypergeometric test (Supplementary Fig. 4a and Supplementary Data Files 8–**10**)  Supplementary Data 10
Genes (25): AMPD1, BHMT, CD14, DDIT4, ESR2, FCGR3B, H2AC8, HLA-E, HNRNPD, IL5, IL6R, INHA, IRAK4, MMP1, MTFMT, PLA2G1B, PTPN1, PTPRC, ROCK2, SLC5A8, SMAD3, SMAD5, SULF1, TNFAIP3, TNFSF13B

Column: 41467_2021_21146_MOESM12_ESM.xlsx-Supplemental_Data_File_10-Unnamed_243
Caption: according to analyses using the hypergeometric test (Supplementary Fig. 4a and Supplementary Data Files 8–**10**)  Supplementary Data 10
Genes (25): ATG16L1, ATXN1, CARD8, CFTR, DIO2, EDNRA, F12, FZD1, GAA, HLA-G, IFNGR1, IL23A, LDLR, MEFV, MMP11, NFE2L2, NFKBIA, PLA2G2A, PPP2R2B, PTPN21, RECK, SELENBP1, SLC17A5, TNNC1, UCP2

Column: 41467_2021_21146_MOESM12_ESM.xlsx-Supplemental_Data_File_10-Unnamed_244
Caption: according to analyses using the hypergeometric test (Supplementary Fig. 4a and Supplementary Data Files 8–**10**)  Supplementary Data 10
Genes (25): ADH1C, CAV1, CCL5, COPB2, CYP19A1, FCN2, GABRB3, GBA1, HMOX1, HPS1, HSD3B2, HSPA1B, LEP, MAP2K1, MERTK, NRAS, OGG1, RASSF1, RBM11, SCAP, SDHC, SERPINF2, STAT1, SULT2B1, TREM1

Column: 41467_2021_21146_MOESM12_ESM.xlsx-Supplemental_Data_File_10-Unnamed_245
Caption: according to analyses using the hypergeometric test (Supplementary Fig. 4a and Supplementary Data Files 8–**10**)  Supplementary Data 10
Genes (25): AGT, BLTP1, CD209, CDX2, CYP1A2, GLUL, HSD11B1, IGF1R, IRAK4, JAG1, PALLD, PDE2A, PLA2G4A, PLAU, POLD1, PPIF, PTGER4, PTPN22, SACS, SELP, SGCZ, TARBP2, TBX21, TNFRSF10A, ZRANB1

Column: 41467_2021_21146_MOESM12_ESM.xlsx-Supplemental_Data_File_10-Unnamed_246
Caption: according to analyses using the hypergeometric test (Supplementary Fig. 4a and Supplementary Data Files 8–**10**)  Supplementary Data 10
Genes (24): AP1B1, BCL2, CALR, CD6, CFLAR, COL1A2, CYP1A1, CYP2C9, DDAH2, DYRK1A, GAS6, GHRL, GNB3, GPX1, IL15, IRAK1, LIG4, MSTN, NLRP3, PRNP, RDM1, SHMT1, TLR7, TLR9

Column: 41467_2021_21146_MOESM12_ESM.xlsx-Supplemental_Data_File_10-Unnamed_247
Caption: according to analyses using the hypergeometric test (Supplementary Fig. 4a and Supplementary Data Files 8–**10**)  Supplementary Data 10
Genes (23): ANXA5, BAX, CD58, COPRS, CXCL12, CYP2B6, CYP2C19, EDN1, F12, FADS2, FSHR, GBA1, GMPPB, LCAT, MGP, MYD88, NOS1AP, NOTCH4, PPM1E, PTPRN, RRM2, TYRP1, UCP2

Column: 41467_2021_21146_MOESM12_ESM.xlsx-Supplemental_Data_File_10-Unnamed_248
Caption: according to analyses using the hypergeometric test (Supplementary Fig. 4a and Supplementary Data Files 8–**10**)  Supplementary Data 10
Genes (22): CAT, CD40LG, CFB, DIO2, DNMT3B, ETV6, FAN1, FDFT1, GH1, HADHA, HLA-DRA, IL33R, IRS2, MEF2A, MSH5, PTGS2, RFX6, SLC2A3, SOD3, TGFBR2, TIRAP, TLR8

Column: 41467_2021_21146_MOESM12_ESM.xlsx-Supplemental_Data_File_10-Unnamed_249
Caption: according to analyses using the hypergeometric test (Supplementary Fig. 4a and Supplementary Data Files 8–**10**)  Supplementary Data 10
Genes (23): ALDH2, ANXA1, C1QTNF1, CACNA1S, CELSR1, FGB, FGR, GJB3, HBA1, HFE, HSPA1L, IL23A, IRF7, MEFV, NT5C2, PCK1, RAD51C, SAA1, SELE, STIM1, SYT11, TCF7, ZC3H13

Column: 41467_2021_21146_MOESM12_ESM.xlsx-Supplemental_Data_File_10-Unnamed_250
Caption: according to analyses using the hypergeometric test (Supplementary Fig. 4a and Supplementary Data Files 8–**10**)  Supplementary Data 10
Genes (23): APP, C2, CCL2, CMYA5, CNOT6L, COL2A1, CYP24A1, FANCA, FHL1, GPX1, IL13, MMP14, MMP7, MTOR, NFE2L2, PPP2R2B, PRKDC, SFTPA1, SLC6A4, SORT1, TBXA2R, ULK3, VAMP8

Column: 41467_2021_21146_MOESM12_ESM.xlsx-Supplemental_Data_File_10-Unnamed_251
Caption: according to analyses using the hypergeometric test (Supplementary Fig. 4a and Supplementary Data Files 8–**10**)  Supplementary Data 10
Genes (23): AGER, ATM, C4B, CACNG3, CBS, CDH13, CXCR4, EEF2, FANCC, FCGR2A, GC, HAVCR1, HMOX1, IL18R1, MPL, MTTP, NLRP1, PON2, PTGS2, RBFA, SREBF2, TAAR1, TNFSF10

Column: 41467_2021_21146_MOESM12_ESM.xlsx-Supplemental_Data_File_10-Unnamed_252
Caption: according to analyses using the hypergeometric test (Supplementary Fig. 4a and Supplementary Data Files 8–**10**)  Supplementary Data 10
Genes (22): BMAL1, CACNA1C, CCL5, CEP164, CPN1, CYP2C9, DKK3, G6PD, GATA1, LEP, MICB, MTAP, MTCH2, MUC5B, OXR1, TERT, TLR9, TNFRSF10A, TSLP, TTBK2, TYK2, VAMP3

Column: 41467_2021_21146_MOESM12_ESM.xlsx-Supplemental_Data_File_10-Unnamed_253
Caption: according to analyses using the hypergeometric test (Supplementary Fig. 4a and Supplementary Data Files 8–**10**)  Supplementary Data 10
Genes (22): ADIPOR1, AGER, ALOX12, BCHE, CACNB4, CCR5, CHAC2, CHCHD4, COX8A, CSF3, DHFR, FGB, GC, GIPR, GREM1, IL2RB, LRRK2, MTHFD1, NOS2, POLG, TIMP1, TP53
